Paper: PMC4021368
Source: Rummagene, which extracts columns of genes from supplementary tables. Genes are given as human symbols even where the study used another organism, and not in the table's order.

Column: 1476-4598-13-79-S1.doc-0-ACTR10
Caption: To discover the potential target genes of miR-**1**  Additional file 1: Table S3Potential targets of miR-155 predicted by each of MicroCosm, microRNA.org and TargetScan. 72 genes were commonly predicted to be targeted by miR-155 by the three algorithms  Click here for file
Genes (17): AICDA TCIM CARHSP1 ACTA1 CDC73 COL21A1 AGTRAP CSNK1G2 CEBPB CHD7 CLCN5 BAIAP2L1 BOC ARRB2 BCORL1 CSF1R BRD1

Column: 1476-4598-13-79-S1.doc-0-DET1
Genes (17): LRP1B DNAJB7 IKBKE KANSL1 DCLRE1A GNAS OTULINL HIVEP2 IL13 JARID2 HBP1 LNPK DYNC1I1 FOS FBXO11 DHX40 H3-3A

Column: 1476-4598-13-79-S1.doc-0-LSM14A
Genes (18): RNF149 MYO10 LAMP2 PSIP1 SALL1 SGK3 PHC2 MBNL3 MAP3K10 PDE7A RNF123 MYLK PCDH9 SHOX RCN2 SAP30L PTPN2 MGP

Column: 1476-4598-13-79-S1.doc-0-SLC12A6
Genes (18): ZBTB38 SMARCA4 TERF1 TPRKB SDCBP USP8 VPS18 TRIM32 STXBP5L WDR45 WEE1 USP43 SOCS1 SPI1 TAPT1 MTREX SPIN3 TP53INP1

Column: 1476-4598-13-79-S3.doc-0-Gene
Caption: as well as key mediators of apoptosis and myeloid growth were evaluated (Additional file **3**)  Additional file 3: Table S2List of potential miR-155 target genes analysed [24], [25,41,42,44,63-66]  Click here for file
Genes (14): BMAL1 CCND1 PBX1 JARID2 TRIB2 FOXO3 GFI1 FOS CXCR4 MEIS1 JAK2 HOXA9 MYC MPO
